Paper: PMC8993616
Source: Rummagene, which extracts columns of genes from supplementary tables. Genes are given as human symbols even where the study used another organism, and not in the table's order.

Column: JCLA-36-e24277.nxml--Symbol
Caption: and six were found to be significantly correlated with the prognosis of LUAD (Table **1**)  Univariate Cox analysis of methylation‐associated DMEGsEXO1DLC1TPTEKAT2BBMS1LAMA2
Genes (6): BMS1 DLC1 EXO1 KAT2B LAMA2 TPTE

Column: JCLA-36-e24277-s002.xlsx-Supplementary_Table_4-Unnamed_1
Caption: correlation analysis revealed 42 genes that were significantly correlated with 259 methylation sites (Table **S4**)  Table S4  Click here for additional data file
Genes (42): ADAMTSL3 BMS1 CAD CARD11 CDH18 COL11A1 COL12A1 COL2A1 COL3A1 COL5A2 DIAPH3 DLC1 DMBX1 DOCK5 EPHB6 ERN2 EXO1 FAT4 FRY GBP6 ITIH5 KAT2B KMT2B LAMA2 MUC17 NRCAM PCLO SEMA3A SEMA5B SETBP1 SLC25A13 SMARCA2 TET3 TGFBR3 THSD7B TPTE TRIOBP UBR5 UNC79 URB2 ZIC1 ZNF208

Column: JCLA-36-e24277-s003.xlsx-Sheet1-Unnamed_1
Caption: A total of 272 DMGs were identified (Table **S2**)  Table S2  Click here for additional data file
Genes (272): AASDH ABCA2 ABCA6 ABCA7 ABCA9 ACAN ACSM2A ADAMTS19 ADAMTSL1 ADAMTSL3 ADCY8 ADGRB1 ADGRB3 ADGRG4 AGMO AHNAK2 ALMS1 ANO4 APOB ASPM ASTN2 ATP2B3 ATP8B2 ATRX BCAN BIRC6 BMS1 BNC2 BPTF C1QB C7 CACNA1E CACNA1S CAD CARD11 CD163 CDH18 CDH2 CDH23 CHRM2 CLSTN2 CNTNAP5 COL11A1 COL12A1 COL16A1 COL19A1 COL22A1 COL28A1 COL2A1 COL3A1 COL4A1 COL5A2 COL6A3 COP1 CREBBP CROCC CRYBG2 CSMD2 CSMD3 CTNNA2 CUBN CXorf66 DCAF12L1 DCHS2 DIAPH3 DLC1 DLG2 DMBX1 DNAH2 DNAH8 DNAH9 DOCK5 DPYS DSCAM ENPP2 EPB41L2 EPB41L3 EPHA5 EPHB6 ERICH3 ERN2 ESR1 ETNPPL EXO1 EYS F13B F8 FAM135B FAT3 FAT4 FBN2 FBXL7 FCRL1 FER1L6 FLNA FMR1 FRY FRYL GABRG2 GBP6 GCC2 GLG1 GLRA2 GPR141 GPR149 GRIA4 GRID2 GRIN3A HDAC4 HDAC9 HIPK1 HMCN1 HRNR IGF2R INSRR ITGAX ITIH5 JMJD1C KAT2B KCNK10 KIAA1549L KIF19 KIF26B KLHL1 KMT2B KYNU LAMA2 LILRB2 LILRB5 LPA LRP1B LRP2 LRRC7 LRRTM4 LTBP1 MAGEB4 MAP2 MEGF10 MEOX2 MGAT3 MMP16 MMRN1 MTCL1 MTRR MUC16 MUC17 MUC3A MXRA5 MYH4 MYH6 MYT1L NAV3 NBAS NEB NFATC2 NID1 NID2 NLRP10 NLRP3 NOS1 NOVA1 NPC1L1 NRCAM NRSN1 NRXN1 OR10AG1 OR13A1 OR2T1 OR2T33 OR2T34 OR4C15 OR4D11 OR4D5 OR5B12 OR8B12 OR8J1 OR9G4 PCDH10 PCDH11X PCDH15 PCDH19 PCDH8 PCDHGA3 PCLO PDCD11 PHF3 PKHD1 PKHD1L1 PLCH2 PLEC PLPPR4 POM121L12 PREX2 PRKAA2 PRKCG PSG9 PTPRT PTPRZ1 PZP RAD50 RALYL REG3A RELN RGPD3 RIMBP2 RP1L1 RUNX1T1 RYR2 SCN1A SCN7A SDK2 SEMA3A SEMA5B SERPINB3 SETBP1 SHANK1 SHPRH SLC17A4 SLC25A13 SLC39A12 SLC6A18 SLC6A2 SLCO1B3 SLITRK3 SMARCA2 SORCS1 SPATA31A7 SPEF2 SPEG SPHKAP SPTA1 SPTBN1 SRCAP ST6GAL2 STAB2 TET3 TG TGFBR3 THSD7B TKTL2 TLL2 TNN TNR TOX2 TP53 TPR TPTE TRIM51 TRIOBP TRPV6 TSHZ3 TTN UBR4 UBR5 UBTFL1 UGT2A1 UGT2B11 UGT2B28 UNC79 URB2 USH2A XIRP2 ZFHX3 ZFHX4 ZFPM2 ZIC1 ZNF208 ZNF423 ZNF770 ZNF804A ZP4 ZSWIM2
